Paper: PMC10299831
Source: Rummagene, which extracts columns of genes from supplementary tables. Genes are given as human symbols even where the study used another organism, and not in the table's order.

Column: Table_1.xlsx-44_DEG-PAFAH2
Caption: for prognosis. Regression coefficients of the 44 DEGs were evaluated ( Figure 4A ; **Supplementary Table 1**)  Click here for additional data file
Genes (43): ABCD3 AKAP5 BCL10 CDKN2A CDR2L CPT2 DLAT DLD DLG2 DNAI4 DNAJC28 DPP7 ELOVL6 FDX1 GIPC2 GNG12 GPRASP1 GPSM2 HIGD1A HMMR KCTD9 KIF13B LIAS LRRC61 MACIR MC1R MPC1 MS4A2 MTF1 MTM1 MTUS1 NAT2 PCDH9 PDHB PRRT2 RAB3B RIMS3 SLC18A2 SLC35D1 SUCLG2 SULT1B1 TLCD4 UNC5C

Column: Table_1.xlsx-20genes-RIMS3
Caption: for prognosis. Regression coefficients of the 44 DEGs were evaluated ( Figure 4A ; **Supplementary Table 1**)  Click here for additional data file
Genes (19): CDKN2A CDR2L CPT2 DLG2 DNAI4 DNAJC28 DPP7 GPRASP1 GPSM2 KIF13B MC1R MPC1 MS4A2 MTF1 MTUS1 PCDH9 RAB3B SLC18A2 UNC5C
